Paper: PMC10761671
Gene lists read by software from the paper's tables and supplementary files (Rummagene). Names were converted to human gene symbols, whatever the organism studied; row order is not kept.

Column: 41467_2023_Article_44475.nxml--Unnamed_0
Caption: Serum levels of IFNy were significantly associated with downstream cytokines and chemokines. Table **2**  Correlation of serum levels of IFNy with downstream cytokines and chemokines in the whole study cohortVEGFCTNFALPHAIL-4IL-2PDGF_BBIL-15IL1b_IL1F2MMP9ANGIOPIETIN2CCL2CXCL5PIGFFGFCXCL10HBVEGFIL-6IL-17IL-10
Genes (13): CCL2, CXCL10, CXCL5, IL10, IL15, IL17A, IL2, IL4, IL6, MMP9, PIGF, VEGFA, VEGFC
